Paper: PMC8785590
Gene lists read by software from the paper's tables and supplementary files (Rummagene). Names were converted to human gene symbols, whatever the organism studied; row order is not kept.

Column: 13046_2021_2230_MOESM14_ESM.xls-node-Gene
Caption: The untreated A**5**  Additional file 14: Supplementary file 5. Information on identified proteins
Genes (133): ACTB, ACTN4, ALYREF, APRT, ARF4, ARPC4, ARPC5, ATP5F1D, ATP5PO, BTF3, CALM3, CAPZA1, CD59, CNBP, COX5A, CSRP1, DHX15, DNAJB1, DSG1, DSP, EFHD2, EIF2S1, FAU, H1-2, H2AC6, H2AZ2, H2BC17, H2BC9, HNRNPC, HNRNPD, HNRNPDL, HNRNPH1, HSPB1, HSPB8, IMP3, KRT18, LGALS1, LSM3, LTV1, LYZ, MRPL11, MRPL43, MRPL54, MRPS23, MT-CO2, MUC1, MYH9, MYL12A, MYL6, MYL9, NHP2, NOP16, NUCLEOLIN, PABPN1, PFN1, PHF5A, PLP2, PPIA, PRDX3, PRPF40A, PSMB6, RAC1, RBM25, RPL10, RPL11, RPL12, RPL13, RPL14, RPL17, RPL18, RPL18A, RPL22, RPL23, RPL23A, RPL24, RPL26L1, RPL27, RPL27A, RPL28, RPL29, RPL30, RPL32, RPL35, RPL36, RPL9, RPLP2, RPS10, RPS11, RPS12, RPS13, RPS15A, RPS16, RPS17, RPS20, RPS23, RPS24, RPS25, RPS26, RPS27A, RPS3A, RPS4X, RPS5, RPS6, RPS8, RPS9, RPSA, SFPQ, SKP1, SNRPD1, SNRPD2, SNRPD3, SRP14, SRSF1, SRSF10, SRSF11, SRSF3, SSBP1, SSR4, SUB1, SYNCRIP, TFG, TIAL1, TOMM22, TPM1, TRIM21, TRMT112, TTBK1, TUBB, TUBB4B, TUFM, VIM, XRN2, YBX1
